Paper: PMC3341609
Source: Rummagene, which extracts columns of genes from supplementary tables. Genes are given as human symbols even where the study used another organism, and not in the table's order.

Column: v1.xml-Table_1-GeneSymbol
Genes (13): ESR1 LIPC APOB CAPN10 MTHFR AGT KCNJ11 PPARG TCF7L2 COL1A1 MC1R MPO CETP
